Gene lists read by software from the paper's tables and supplementary files (Rummagene). Names were converted to human gene symbols, whatever the organism studied; row order is not kept.

Genes (25): CDH2, CDKN1A, CDKN1B, CDKN1C, CDKN2A, CDKN2B, CDKN2C, CXCR4, DNMT3B, DNMT3L, EOMES, FOXP2, GATA4, GATA6, KLF4, LIN28A, PAX6, POU5F1, SALL4, SMN1, SOX11, SOX17, SOX2, TBX5, ZIC2
Column: sciadv.adn7724_sm.pdf-3-RT-qPCR_primers

Paper: PMC11414735
